Paper: PMC9276403
Source: Rummagene, which extracts columns of genes from supplementary tables. Genes are given as human symbols even where the study used another organism, and not in the table's order.

Column: medi-101-e29168.nxml--Haplotype
Caption: Haplotypes containing ESR1 (rs9**3**)  Frequencies of haplotypes (>1%) containing SNPs in ESR1 and ESR2 and association between cases and controlsACAGCAGCCGTATTCTCCTCTGTCGCT
Genes (5): SFXN1, GCA, QPCT, ITGA2B, GUCY2C
